Paper: PMC12549644
Source: Rummagene, which extracts columns of genes from supplementary tables. Genes are given as human symbols even where the study used another organism, and not in the table's order.

Column: Table_1.xlsx-Sheet1-Supplemental_table_S1_Candidate_Genes_in_WGCNA_modules
Genes (99): ACSL6, ADA2, ALOX5AP, APBB1IP, ARHGAP15, ARHGAP44, ASTN2, ATP2A3, B4GALT5, CASP10, CDX1, CLDN14, CR1, CTSB, CYP27B1, DCC, DNAAF1, DOCK8, DOK3, EDIL3, EIF2AK3, ERMP1, FAM3C, FAM43B, FAR2, FERMT3, FNDC3B, FOXA3, GALC, GFI1, GMDS, GPR78, HDAC9, HOXB7, HPCAL4, IL16, IL2RA, IQSEC1, IRAG2, JAKMIP1, KCNH2, KCNN3, KIF1C, LHX6, LILRA2, LIPA, LRP1B, MAN2B1, MAP3K5, MNDA, NEDD4L, NEDD9, NFE2, NOS2, P2RY6, PAPPA, PCSK9, PDE4D, PGM1, PNOC, POU2F3, PTGDR, PTGDS, PTPRC, PTPRU, RAC2, RARRES1, RASSF6, RGS20, RHOH, ROS1, RRBP1, SACK1F, SCG5, SEC24D, SERPINA1, SH2B2, SKAP2, SLC16A3, SLC24A4, SLC2A9, SLC45A4, SLC7A7, SLFN11, SMAP2, SNX10, SPATS2, SPECC1, SRGN, SSH2, STK17B, TACC1, TLL2, TMEM71, TRIM7, TXNRD1, VOPP1, VSNL1, WNT2

Column: Table_1.xlsx-Sheet1-Unnamed_1
Genes (25): ATP2C2, DACT2, DLGAP4, EML1, ESYT3, HOOK1, HR, HSPA12A, KRT80, LYPD6, MAF, MAPK8IP2, MFHAS1, MN1, NCS1, NGF, PCDHB2, PKNOX2, PKP1, RET, SCN4B, SH3GL3, SPAG17, TPPP3, VSIG8

Column: Table_1.xlsx-Sheet1-Unnamed_2
Genes (6): DMRTA2, FOXA1, PPFIA4, RGS17, SIM2, UTF1

Column: Table_3.xlsx-Supplemental_table_S2-GeneID
Genes (9): ATP2C2, FAM43B, FOXA3, HSPA12A, KIF1C, NCS1, PGM1, RASSF6, SH2B2
